Gene lists read by software from the paper's tables and supplementary files (Rummagene). Names were converted to human gene symbols, whatever the organism studied; row order is not kept.

Genes (21): CADM2, CHN2, CTNNA2, FAT4, GJD2, GPAM, H4C12, IDO2, JAK1, LRRC4C, MDGA2, METTL5, PAN3, PRIMA1, RGS6, RSPO2, SNX31, TRPM3, UGT3A2, UNC13C, ZSCAN23
Column: AJMG-177-416-s001.docx-11-Unnamed_9
Caption: Supporting Information  Click here for additional data file

Genes (40): ABHD12B, ACYP1, ANP32B, BNIP3, CD28, CLYBL, DPY19L4, EMP1, ERVW-1, FUT4, GATAD1, GC, GLRB, GPC1, GPR83, HDHD5, IGFBP6, INTS13, JMJD7, MAPKBP1, MLH3, MOB1B, NEK9, NPY2R, NR5A1, PDK1, PEX1, PPP2R2D, PSG4, PYGL, RUFY3, SDCBP2, SPAG17, SPEF2, TMED10, TMEM266, TRAPPC12, UGGT1, ZC2HC1C, ZNF43
Column: AJMG-177-416-s001.docx-12-Paranoia_and_Hallucinations_1
Caption: Supporting Information  Click here for additional data file

Genes (38): ACKR2, ADSS2, AGO2, AKAP19, AKAP3, AP4S1, BRIX1, CBLN4, CIB2, COMMD2, DR1, GASK1A, HACD2, ILRUN, INTS1, LILRA6, LRBA, NAGPA, NCLN, NOL6, OTUD3, PDCD5, PLPPR2, POLR2J, RAB43, RASAL2, SELL, SLX4, SMARCC2, SPON2, STRN, STXBP5L, SULT4A1, SWI5, TEAD2, TRMO, VPS50, ZNF514
Column: AJMG-177-416-s001.docx-13-Paranoia_and_Hallucinations
Caption: Supporting Information  Click here for additional data file

Paper: PMC6001485
